Gene lists read by software from the paper's tables and supplementary files (Rummagene). Names were converted to human gene symbols, whatever the organism studied; row order is not kept.

Genes (92): AAGAB, ADAMTS7, AP5B1, APOC1, APOE, AQP11, ARFRP1, BACH2, BCKDK, CCNI2, CHRNB4, CHURC1-FNTB, CLEC16A, CLNS1A, CSF2, CSF3, D2HGDH, EIF3E, EMSY, ERBB2, FNTB, FOXP1, GAL3ST3, GNGT2, GRB7, GRK4, GSDMA, GSDMB, HELZ2, HTT, IL13, IL18R1, IL18RAP, IL1R1, IL33R, IL7R, INTS4, IRF1, KAT5, KAT8, LIME1, LKAAEAR1, LMAN2, LRRC3C, MED24, MIEN1, MSANTD1, MSRA, NQO1, NR1D1, OPRL1, OVOL1, P4HA2, PACS1, PDLIM4, PGAP3, PHB1, PINX1, PNMT, PPP1R1B, PRR5L, PSMD3, RAD50, RELA, RGS12, RGS14, RHPN2, RSF1, RTEL1, SEPTIN8, SERGEF, SLC22A4, SLC22A5, SLC2A4RG, SLC34A1, SLC9A4, SMAD3, SOX7, STMN3, SULT1A1, THAP12, THRA, TNFRSF6B, TNKS, TSLP, VKORC1, WDR36, XKR6, ZBTB46, ZGPAT, ZNF652, ZPBP2
Column: Supplementary_material-Suppl.1-s1.xlsx-Table_S7-Table_S7_Pleiotropic_genes_identified_by_MAGMA; Supplementary_material-Suppl.1-s1.xlsx-Table_S7-Unnamed_1

Paper: PMC12810964
